Paper: PMC9615163
Gene lists read by software from the paper's tables and supplementary files (Rummagene). Names were converted to human gene symbols, whatever the organism studied; row order is not kept.

Column: 13059_2022_2796_MOESM8_ESM.xlsx-Table_S7_-_Negative_correlation-Gene
Caption: CpGs with the strongest correlation were preferentially located in the gene promoter (Additional file **8**)  Additional file 8: Table S7 and Table S8. Correlation analysis between target CpGs and gene expression
Genes (289): SCNN1A CACNB4 GLIS2 TRPM5 ZFAND3 LIMD2 SIPA1L1 CELF2 DENND1B PEX2 EPHB2 VSX1 PELO SLC12A7 NFKBIL1 DDX51 CSDE1 ADAMTS17 FRYL GRIK3 THBS2 DTX4 TIMM22 LSM10 CXCR5 IRF2BP2 FGD2 PRELID1 NOTCH4 RALGDS MFAP4 SATB2 CD96 CCR4 HOXA1 SVIL CD52 FAM193B MRPL15 OSTM1 FANCI IFT43 MYL11 GPR55 SEPTIN9 PDCD2L COPZ1 HP1BP3 KALRN ARK2N ATP8B4 TRPM2 AK5 DRD4 LRP5 CDK6 UBE2N WDFY4 CDKN1B GLI2 LTC4S SERINC5 EMCN ANKRD11 ITGA6 DGKB VASH1 COMMD8 RABL2A PCBP3 CARS2 CD53 CXCL5 LHPP HCFC2 ZWILCH GTF2H4 USP24 CDK5R2 OPN3 SGCE ITPR2 AJAP1 LGR6 TSPAN33 KLHL14 SDCCAG8 ARPP21 MAST4 RHOH CCR6 EXD2 PIGR GPR162 AIF1 TNFSF8 CTSB ZC3H3 TSPAN9 CDKN1A ABRACL ST14 CRLS1 FCHO1 CUTA RGS8 TBC1D5 N4BP2L1 IFFO1 CTSF GPCPD1 NCR3 TBC1D7 LMNA B4GALNT2 BFSP1 ARID3A RHBDF2 MIEF1 APOL6 CYTH1 KLC3 EFNA1 CHRNG MGAT5 TNFSF12 CAMKK2 EEIG2 METTL25B GPX5 AFF3 ZC3H12D CCDC106 C2orf42 ADAP1 CTNNA1 NFIX FMN1 CLIP4 BRF1 SLC27A2 C16orf89 LIMCH1 OR2H1 HAPLN4 PATE1 KLF11 CD37 CFLAR SSBP3 IQSEC1 NSFL1C OSBPL3 EBF3 SIN3B PLAAT1 POU2F2 MICB MYO5C ACSL1 RPGRIP1 IRX2 SH3D19 TMC5 CLMP MSH3 CNTNAP1 EDC4 CTU2 IGF1 CTSZ NUDCD3 VGLL4 LY9 STAB2 VAX2 UTRN P2RY12 DTNBP1 PTH1R CREBRF CDK5RAP3 CDH23 XPC PPFIA2 IQGAP2 BANP ATP11A MCM3 CHST11 ATP2A1 SLC2A11 OBSCN KCNN4 SDK1 OXGR1 LRRFIP1 ATXN1 HDAC7 HIC1 ZBTB20 TRPV3 LAIR1 OAF SLC2A1 ASB10 SLC2A5 DHX35 SPAG6 CD74 ADRA2B NRG3 LPCAT1 ARAP1 IGF2BP3 SPPL2B MCTP2 CDHR1 TAP2 FOXK1 PANK4 ARRDC5 ARID5B CMIP SLC4A7 BST2 SMARCA4 PMP22 VOPP1 TCF3 IQCK NELFB HYAL3 HDAC4 ZBED6 PRICKLE2 CHCHD6 RPS6KA2 SIM2 OR2A12 KLF6 COTL1 RFTN1 ZBTB8A KCNQ1 HIVEP2 DIP2B MCM2 CD1D NANOS3 MORN1 PPP1R18 C18orf32 ATOX1 TMEM184B CSMD2 CYTH4 SQSTM1 ANXA4 FAM229A ACBD3 ATP7B HERC3 XPNPEP2 CRMP1 ARHGAP12 EPHB1 NADK MFSD2B MYF5 IGDCC3 SEPTIN4 HSPA1L HIBADH ATF6B IGF1R STAMBPL1 OLIG3 RABGGTA BMP6 TCTN2 CYRIA EEF1A2 KIRREL3 ADAM28 KATNAL2 YWHAG RAB26 LPIN2

Column: 13059_2022_2796_MOESM8_ESM.xlsx-Table_S8_-_Positive_correlation-Gene
Genes (292): FRYL YWHAG HIBADH HIVEP2 ARK2N TPRA1 EPHB1 CLMP TRIM29 LHPP PPFIA2 CHST11 NRAS VASH1 STARD10 ATP8B4 PATE1 CD53 ITPR2 CDH23 LAIR1 TRAF7 TCOF1 SGCE THBS2 TGFB3 APOLD1 STAMBPL1 OSBPL3 TM6SF2 UBA2 MRPL15 TBC1D10B DKKL1 PCBP3 OR2A14 EBF3 SLC50A1 ADAM28 TSPAN9 BCL9L CFLAR IGF1 HOXA4 STK40 UBXN11 CLIP4 TRPM2 LRRFIP1 EMILIN2 BANP ZBTB8A AK5 SYNGAP1 FMN1 TNXB GPX6 WDFY4 CHML RNF166 CYS1 GBGT1 PSMB8 LINGO3 NCR3 SSBP3 MARCKSL1 ZBED2 SLC27A2 TSPAN33 LPCAT1 KLF6 PRICKLE2 SLC12A7 KATNAL2 AURKB TUSC2 ANKRD11 SDK1 PMP22 ARID5B ZDHHC24 GLT8D2 IGDCC4 MAP1S NRG3 CYRIA USP24 ZC3H3 GPR157 STAB2 GBX1 GHITM HDAC7 BMP6 ZNF580 IQGAP2 LGR6 CELF2 GPR55 DIP2B LIMCH1 CACNB4 VOPP1 TRPV1 TMC5 NFIX ZFAND3 KLHL14 PAM16 SMARCA4 SEPTIN9 AFF3 MICB ATP6V0A2 ATP10D LST1 GPCPD1 SDCCAG8 OR2H1 DHX16 NOC4L PLA2G6 BRCA2 EIF4E2 DENND1B APLP2 RXRB GRIK3 MAST4 TMEM43 ASTL KIF17 SERINC5 CXCL5 KIRREL3 RHOH SPAG6 PEX2 VARS2 CCR4 HDGF ARRDC5 MED12L ATP11A ARPP21 SLC4A7 PLAAT1 SEMA4A MGAT5 MYL3 IQCK NOTCH4 PSKH1 MYF6 SENP3 DOK3 PELO SMG6 OBSCN CDK6 VWA7 MPEG1 ARHGAP12 LY9 MCTP2 DGKB ZC3H11A SIM2 ATG7 HERC3 B4GALNT2 ATP6V1B1 USP36 OLIG3 MTMR4 PNPO MARK4 CTNNA1 TBC1D5 TNFSF8 CD1D CDKN1A IGF2BP3 AJAP1 C16orf89 TCF3 ACSL1 SLC2A1 ZSWIM4 RPGRIP1 ATXN1 ZWILCH RPS6KA2 UBE2O NELFCD ATOX1 B9D1 ATP7B CREBRF MAP3K3 MTCH1 RABL2A DTNBP1 FANCI EEIG2 UBE2N ACSS1 TIA1 LTBR C2orf42 SIRPB2 COTL1 FKBP1B IFFO1 NUDCD3 TFAP2A C18orf32 TSSC4 HDAC4 EPHB2 KALRN SH3D19 CMIP NUDT14 MXD3 CYTH4 CPAMD8 IQSEC1 ZC3H12A CAMKK2 MORN1 TGM1 MYO5C ABRACL COX19 ITGA6 SH2B1 LRP5 CHCHD6 TIMM22 BFSP1 APOL6 ANXA4 IGF1R RGS8 CDHR5 SVIL TOR4A OXGR1 MVB12A ARID3A CARS2 KCNQ1 CSMD2 KCNQ2 EMCN PLEKHH3 COPZ1 ACBD3 IL24 SMG9 FERMT1 MAML1 CD96 HES5 MCM3 CRMP1 UTRN PHACTR1 FRMD8 XPNPEP2 EXD2 SACK1D GNB1 FOXK1 TBC1D9B DERL3 SIPA1L1 IRF2BP2 RFTN1 PPIL4 NR2E1 GNB3 GLI2 RPS19BP1 POU2F2 LTA MSH3 ZBTB20 SATB2 CTSB
